Paper: PMC6945285
Gene lists read by software from the paper's tables and supplementary files (Rummagene). Names were converted to human gene symbols, whatever the organism studied; row order is not kept.

Column: mmc2.xlsx-Sheet1-Unnamed_1
Genes (14): AARS2, ALKBH2, CARS1, CDK8, COMP, CSNK2A1, DARS1, EPRS1, HDAC1, IARS2, MAPK8, PARS2, RPL8, YARS1
